Source: Rummagene, which extracts columns of genes from supplementary tables. Genes are given as human symbols even where the study used another organism, and not in the table's order.

Genes (7): MRPS23, RASA3, ATAD5, FOSL1, OTX1, PDE7A, ZFYVE26
Column: 13148_2025_1991_MOESM2_ESM.xlsx-Supp_Table_2-Unnamed_3

Paper: PMC12529838
